Source: Rummagene, which extracts columns of genes from supplementary tables. Genes are given as human symbols even where the study used another organism, and not in the table's order.

Genes (202): ABHD17A, ACHE, ADCY1, ADGRL2, ADORA1, AGFG1, AGRN, AKIP1, ALDOC, AMOTL2, AP3D1, ARHGAP10, ARHGAP23, ARHGAP28, ARHGDIG, ARHGEF10L, ARHGEF12, ARHGEF2, ARHGEF25, ARHGEF28, ARPIN-AP3S2, ASB2, AUTS2, B3GAT1, BCL11A, BCL11B, BCL6, BHLHE41, BMP8A, CADM2, CASP3, CBLN2, CDC42EP1, CDH11, CDH13, CDH4, CHAT, CHL1, CHRM2, CHRM3, CHRM4, CHRNA4, CKB, CLDN6, CLSTN2, CNTN4, COL2A1, CORO1A, CPEB1, CPLX1, CYBA, CYGB, DACT1, DAGLB, DICER1, DIXDC1, DOCK4, DRAXIN, DSCAM, DTNA, DTNBP1, DUSP10, EEF1A2, EEF1D, EFNA1, EGR1, EPHA4, EPHA8, EPS8L1, ESRRB, EZR, FAT1, FAT3, FBXO2, FCHSD1, FEZ1, FGF10, FILIP1, FOXD1, FRY, FSTL3, GABRA5, GLRA3, GLS2, GNG3, GPM6A, GPRIN3, GRIA2, GRIP1, GRM8, HEG1, HES6, HRH3, HTR7, ICA1, ID2, IGSF9B, IL11, IL31RA, INPP5J, JAM2, JAM3, KCNIP4, KCTD16, KIRREL3, KMO, LGI2, LHX4, LINGO2, LRRC24, LRRTM2, LRRTM3, MAP2K1, MAP4K4, MCAM, MEF2C, MFAP2, MYCBP2, MYO1C, N4BP3, NDRG1, NELL2, NES, NFIB, NOS1, NOVA1, NPY1R, NREP, NTM, NTNG2, NTRK3, PALM, PALM2AKAP2, PCDH9, PCM1, PDE4A, PDE4C, PIK3R1, PITPNM1, PITPNM3, PLEKHG6, POU4F1, PPFIA3, PPFIBP1, PRKAR1B, PRKG1, PRPH, PRRT2, PRSS12, PSD3, PTPRT, RAB30, RAB3A, RARB, RASGEF1B, RASGRF1, RASL10A, RBM4, RELN, RGMA, RHOC, RHOF, RIMBP2, RIT1, RXRG, SAMD4A, SDK2, SEMA3A, SEMA6A, SH2D3C, SHC3, SHOX2, SIRT3, SLC18A3, SLC25A12, SLC5A7, SMN2, SNX1, SORBS1, SORL1, SPOCK1, SPOCK2, SPRY4, SREBF1, STAT3, STMN4, SYNGR3, SYT17, SYT2, SYT6, TCF7L2, THOC5, TMEM240, TMOD1, TNNT1, TOR1B, TRIOBP, TRPM2, UBXN1, UNC5C, VASP, VGF
Column: mmc7.xlsx-day_28_GSEA_Gene_Sets-day_28_UP_GSEA_network
Caption: DEG subsets (up-regulated or down-regulated) using ToppGene (Chen et al., 2009) (Figures 7D, S10, **Table S6**)  Table S6. ToppGene-guided GSEA analysis for up- and down-regulated DEGs at day 28, related to Figure 7, S10

Genes (98): ANOS1, ARHGAP4, ARHGEF9, ATP7A, ATRNL1, C1GALT1C1, C1QL3, CADM1, CAMKV, CDHR3, CDKL5, CLU, CNKSR2, COL22A1, CPNE5, CTNNA2, CX3CL1, DCX, DLG3, DRP2, EFNB1, EIF2AK4, F2R, FGD1, FGD3, FGF13, FLNA, FMR1, FRMPD4, FSTL4, GAS1, GAS7, GDI1, GLRA2, GPRASP3, GRIPAP1, HDAC6, HPRT1, HPS1, IGSF9, KIAA0319, KIF14, L1CAM, LGR4, LIFR, LIMD1, LIMS2, LMX1A, MAP3K13, MDGA1, MECP2, MSN, NEDD4, NGFR, NLGN3, NLGN4X, NOTCH2, NRK, OPHN1, PAK3, PEAK1, PGRMC1, PLXNA3, PLXNB3, PLXNC1, POSTN, PRDM8, PTPRZ1, RAB33A, RAB39B, RHEB, RILPL1, RNF6, RP2, RPS6KA5, S100A13, SDCBP, SH3D19, SH3KBP1, SHROOM2, SIX1, SIX4, SLC9A6, SLITRK3, SLITRK4, SMO, SPRY3, SYN1, THOC2, TRPV2, UBA1, USP9X, VAMP7, XK, ZC4H2, ZDHHC15, ZMPSTE24, ZMYM3
Column: mmc7.xlsx-day_28_GSEA_Gene_Sets-day_28_DOWN_GSEA_network

Genes (421): ABAT, ABHD17A, ACHE, ACTC1, ADCY1, ADGRL2, ADORA1, AFF2, AGBL4, AGFG1, AGRN, AIFM1, AKIP1, ALDOC, ALG13, ALKAL2, ANO6, ANOS1, ANXA3, AP3D1, ARHGAP28, ARHGAP4, ARHGEF2, ARHGEF28, ARHGEF9, ARMCX3, ATP2B3, ATP2B4, ATP6AP2, ATP7A, ATRNL1, ATRX, AUTS2, B4GALT2, BAIAP2L2, BCL11A, BCL11B, BCL6, BHLHE41, BLOC1S6, BMERB1, BMP6, BOK, C1GALT1C1, C1QL3, CA10, CADM1, CADM2, CALB1, CALB2, CAMKV, CASP3, CBLN2, CBS, CCDC120, CD164, CDC42EP1, CDH11, CDH13, CDH4, CDHR3, CDK16, CDKL5, CEND1, CHAT, CHD5, CHGA, CHL1, CHRM2, CHRM3, CHRM4, CHRNA4, CHST8, CITED1, CITED2, CKB, CLCN5, CLDN6, CLSTN2, CLU, CNKSR2, CNTN4, COL22A1, COL2A1, CORO1A, COX7B, CPEB1, CPLX1, CPNE5, CRB2, CTNNA2, CX3CL1, CYBA, CYGB, DACT1, DAGLB, DCX, DDC, DDIT4, DHFR, DICER1, DIXDC1, DLG3, DOCK4, DRAXIN, DRP2, DSCAM, DTNA, DTNBP1, DUSP10, EDN3, EEF1A2, EEF1D, EFNA1, EFNB1, EGFLAM, EGR1, EIF2AK4, ELK1, EPHA4, EPHA8, ESRRB, EXOC6, EZR, F2R, FABP7, FAT1, FAT3, FBXO2, FCHSD1, FEZ1, FGD1, FGD3, FGF10, FGF13, FILIP1, FLNA, FMR1, FOXD1, FRMPD4, FRY, FSTL3, FSTL4, G6PD, GABRA3, GABRA5, GAS1, GAS7, GCLM, GDI1, GLP1R, GLRA2, GLRA3, GLRX2, GNG3, GNGT1, GPI, GPM6A, GPM6B, GPRASP3, GPRIN3, GPX1, GRIA2, GRIA3, GRIP1, GRIPAP1, GRM8, HDAC6, HEG1, HES6, HNRNPH2, HOXB3, HPCAL4, HPRT1, HPS1, HRH3, HRK, HTR3A, HTR7, ICA1, ID2, ID3, IGSF9, IGSF9B, IKBKG, IL31RA, INPP5J, IQSEC2, IRX3, JAM2, JAM3, KCNA1, KCND1, KCNIP4, KCNMB2, KCNN3, KCTD16, KIAA0319, KIF14, KIF26B, KIF27, KIF4A, KIRREL3, KMO, L1CAM, LGI2, LGI4, LGR4, LHX4, LIFR, LIMD1, LIMS2, LINGO2, LMX1A, LRRC24, LRRTM2, LRRTM3, MAGEL2, MAP2K1, MAP3K13, MAP4K4, MCAM, MCTP1, MDGA1, MECP2, MEF2C, MFAP2, MPST, MSN, MT-ND2, MXRA8, MYBL2, MYCBP2, MYO1C, N4BP3, NDRG1, NEB, NEDD4, NELL2, NENF, NES, NEUROD4, NFIB, NGFR, NKD1, NLGN3, NLGN4X, NNAT, NONO, NOS1, NOTCH2, NOVA1, NPY1R, NR2F2, NREP, NRK, NTM, NTNG2, NTRK3, OGT, OPCML, OPHN1, PAK3, PALM, PALM2AKAP2, PCDH19, PCDH9, PCDHA10, PCDHA2, PCDHA4, PCDHB15, PCDHGA1, PCDHGA11, PCDHGA2, PCDHGB4, PCDHGB5, PCDHGB6, PCM1, PDE4A, PEAK1, PGRMC1, PHOX2A, PIK3R1, PITPNM1, PITPNM3, PLXNA3, PLXNB3, PLXNC1, PORCN, POSTN, POU4F1, POU6F2, PPFIA3, PPFIBP1, PRDM8, PRKAR1B, PRKG1, PRPH, PRRT2, PRSS12, PSD3, PTCHD1, PTGS2, PTPRR, PTPRT, PTPRZ1, PUM2, RAB39B, RAB3A, RAB3B, RAB40A, RARB, RASGRF1, RBM3, RDH13, RELN, RGMA, RGS2, RHEB, RHOC, RHOF, RILPL1, RIMBP2, RNF6, ROR2, RP2, RPS6KA3, RPS6KA5, RPS6KA6, RXRG, S100A13, SAMD4A, SDCBP, SDK2, SEMA3A, SEMA6A, SEPTIN6, SH2D3C, SH3D19, SH3KBP1, SHBG, SHC3, SHOX2, SHROOM2, SIX1, SIX4, SLC17A7, SLC18A3, SLC1A6, SLC25A12, SLC5A7, SLC6A7, SLC6A8, SLC9A6, SLITRK3, SLITRK4, SMARCA1, SMN2, SMO, SNX1, SORBS1, SORL1, SOX13, SPHK2, SPOCK1, SPOCK2, SPRY3, SPRY4, SSTR2, STAT3, STEEP1, STMN4, SYAP1, SYN1, SYNGR3, SYP, SYT17, SYT2, SYT6, SYT9, TACR1, TCF7L2, TENM1, TGFBR3, THOC2, THOC5, TLX1, TMEM185A, TMEM240, TMEM98, TMOD1, TMSB15A, TMSB15B, TMSB4X, TPX2, TRIM27, TRIOBP, TRO, TRPM2, TRPV2, TTN, UBXN1, UNC5C, USP46, USP9X, VAMP7, VASP, VGF, WDTC1, WFS1, WNK3, WWP1, XIAP, XK, ZC4H2, ZDHHC15, ZFHX2, ZIC3, ZMPSTE24, ZMYM3, ZNRF2
Column: mmc7.xlsx-day_28_GSEA_Gene_Sets-day_28_ALL_GSEA_network

Genes (796): A4GALT, ABCB8, ABCF2, ABCG1, ABHD17C, ABHD6, ABLIM1, ABTB1, ACAD8, ACADS, ACRBP, ACTR1B, ACTR3B, ACTRT3, ADA2, ADAM10, ADAMTS8, ADGRB1, ADGRF5, ADGRG1, ADH5, ADRA2A, AFG3L2, AGAP3, AGBL4, AGGF1, AGO2, AIG1, AJAP1, AK5, AKR1B1, AKT2, ALDH4A1, ALG10B, ALX1, AMBP, ANKFY1, ANO4, APBB3, APLP2, ARF3, ARHGAP28, ARHGAP32, ARHGAP44, ARHGEF12, ARHGEF28, ARL4D, ARMCX5, ARMH4, ARSD, AS3MT, ASF1A, ASGR1, ASIC1, ASIC3, ATG16L1, ATG9B, ATP2B2, ATP5MC2, ATP6AP1, ATRNL1, B3GALT4, B3GAT1, B3GAT2, B3GNT8, BAALC, BBS1, BBS7, BCAP29, BCAT2, BCL2L13, BDNF, BEST1, BIRC2, BMP5, BMP6, BOP1, BPHL, BRI3BP, BROX, BSDC1, BZW2, CABLES1, CABYR, CACNA1A, CACNA1C, CALML4, CALN1, CALR, CAMKK1, CAPN15, CAPNS1, CASK, CAT, CBARP, CBX2, CBX7, CCDC15, CCDC191, CCNDBP1, CCR10, CCT7, CD163L1, CD320, CD59, CDC123, CDC25A, CDH18, CDH22, CDK16, CDK2AP1, CDON, CEND1, CENPW, CEP170B, CERCAM, CERKL, CES3, CHEK1, CHRNB1, CHST10, CLEC11A, CLGN, CLMP, CLUH, CMPK1, CMTR2, CNOT10, CNTN2, COG5, COL13A1, COMMD2, COPS7A, COPS7B, COPZ1, COQ10A, COX18, COX6B1, COX7A1, COXFA4L2, CPEB1, CPNE2, CRACR2A, CRAT, CRB1, CREBL2, CREBRF, CREG1, CRISPLD1, CSNK1E, CSNK2B, CTSB, CUL1, CUX2, CXCL12, CYB5D2, DALRD3, DAPK1, DAZAP1, DCAKD, DCPS, DCTN2, DDT, DDX25, DGKZ, DHPS, DHRS12, DHX58, DMAC2, DNAJA2, DNAJB5, DNAJB6, DNAJC15, DNALI1, DNASE1L1, DNMT3A, DOC2B, DOK4, DPF2, DPP7, DPY30, DRG2, DYNC2I1, DYNLT2B, ECE1, ECEL1, ECPAS, EI24, EIF2AK3, EIF4A2, ELAPOR2, ELK1, ELP5, EMD, EML3, ENDOD1, ENDOV, ENOX2, ENTREP3, EPAS1, ERLEC1, ESYT2, ETFB, EXOC1, EXOC3L1, EZH2, FABP5, FADS1, FAM110B, FAM167A, FAM221A, FAM3A, FAM50A, FARP1, FASTK, FBXW9, FCRLA, FDX1, FEN1, FEZ1, FGF18, FGFR1OP2, FKBP3, FLYWCH1, FLYWCH2, FOXRED1, FPGT-TNNI3K, FUZ, FYRD1, G3BP1, G6PD, GABRA3, GALE, GALNT11, GALNT18, GALNT5, GANC, GARNL3, GATB, GDI1, GDNF, GFRA2, GGACT, GHDC, GHITM, GLB1L2, GLB1L3, GLG1, GLMN, GLOD4, GLTPD2, GMPR2, GNAI1, GOLGA5, GPAT4, GPR108, GPR137C, GPR50, GPR62, GPR68, GPX7, GRAMD1B, GREM2, GRIK4, GRIN3A, GRPEL1, GSTM1, GSTM2, GSTT2, GYPC, H1-0, H1-10, H2BC5, H4C9, HAP1, HASPIN, HAX1, HDAC6, HDHD2, HEATR6, HELZ2, HERC3, HERPUD2, HINT1, HIP1, HMGCL, HMGCLL1, HMGN5, HOMEZ, HPDL, HS1BP3, HS3ST4, HS6ST3, HSPA14, HSPA1A, HSPA1B, HSPA1L, HSPA8, HUNK, HYLS1, ID1, IFT140, IFT27, IFT74, IGFBPL1, IGLON5, IGSF9B, IKBKG, IL10RA, ILK, INAVA, INO80E, INPP4B, INPP5F, INPP5J, INSIG1, INSYN2A, INTS7, INVS, IQCH, IRAK1, IRS2, ITGAE, ITM2A, ITPR1, JAK1, JAM3, JHY, JUND, KBTBD3, KCNAB2, KCNH2, KCNJ9, KCNK3, KCNK5, KCTD12, KCTD17, KCTD20, KDELR1, KIAA0319, KIAA0319L, KIFBP, KIRREL3, KIZ, KLHDC8A, KLHL12, KLHL24, KLHL27, KLHL29, KLHL4, KRABD3, KRABD5, KRCC1, KRTCAP2, LAGE3, LASP1NB, LDAH, LGI4, LIPE, LMBR1, LMNB1, LOC728743, LPCAT1, LRP5, LRRC23, LRRC4B, LRRC55, LSG1, LSM3, LUZP2, LY6H, LYPD1, MAB21L2, MAGEL2, MANBAL, MAP1LC3A, MAP3K1, MAP3K6, MAP7D2, MAPK11, MARCHF1, MARCHF8, MCHR1, MDGA2, MEPCE, MICAL3, MICOS10, MID2, MIF4GD, MKKS, MKRN3, MMAB, MMADHC, MN1, MOCS1, MOSMO, MPP2, MRPL55, MRPL58, MRTO4, MSANTD2, MSRB2, MST1, MTIF2, MTIF3, MTMR12, MTSS2, MTX1, MVB12A, MXRA7, MYADM, MYADML2, MYD88, NAA60, NAPG, NAV2, NBL1, NCAPD3, NCAPG2, NCBP2, NCBP3, NDRG4, NDST1, NDUFA7, NDUFS4, NDUFS8, NECTIN1, NETO2, NFRKB, NIFK, NIT1, NKX1-2, NOL10, NOL11, NOM1, NOP56, NOP58, NOS3, NPIPA3, NPRL2, NPTN, NR4A3, NRK, NSMCE1, NSMF, NT5C, NTM, NUB1, NUBPL, NUDT12, NUDT9, OAF, OAT, OGFRL1, OLFM3, OLIG2, OPCML, OPTN, OR2L2, OXR1, PACSIN2, PAFAH2, PAIP2, PALM2AKAP2, PAN2, PAPSS1, PARD3, PARP3, PARP8, PAX3, PAXIP1, PBLD, PCBD1, PCBP2, PCDHGA10, PCDHGA11, PCDHGB2, PCDHGB4, PCED1A, PDCD2, PDGFC, PDXDC1, PDZD11, PEBP1, PES1, PHF1, PIBF1, PIGF, PIGK, PIK3IP1, PIM2, PITHD1, PLA2G6, PLPP3, PLXNA3, PLXNB2, PMFBP1, PMPCA, PNPLA3, PNPLA4, POLR2F, POLR2L, POU6F2, PPCS, PPEF1, PPFIA1, PPP1R1A, PPP2R5B, PPP3CA, PRDM10, PRKAG2, PRKN, PRKRA, PRUNE1, PSMB1, PSMB5, PSMG1, PTEN, PTER, PTK2B, PTPRH, PTPRN2, PTPRS, PTPRT, PUS3, PWP2, PXDN, PXMP2, R3HDM1, RABAC1, RAD23A, RASA1, RASGEF1B, RASSF4, RBM34, RCL1, RELT, RENBP, REPIN1, RHCE, RHEB, RNASEK, RNASEL, RND2, RNF152, RNF181, RNF212, RNF215, RNF216, RNF32, RNH1, RPH3AL, RPL10, RPUSD4, RRAGC, RRM2, RRP12, RRP1B, RSPO3, RTF1, RTL9, RTP5, SARS1, SAXO4, SC5D, SCARB2, SCN3B, SCNN1D, SCOC, SDF2L1, SDHA, SDR39U1, SEC23A, SEC23B, SECISBP2, SELENOK, SFXN1, SGCE, SGK1, SH2D3C, SHANK1, SHISA6, SHQ1, SIAE, SIGMAR1, SIKE1, SIRAL1, SIRT1, SIRT3, SLBP, SLC10A3, SLC16A10, SLC17A5, SLC24A5, SLC26A11, SLC30A10, SLC45A4, SLC48A1, SLC4A2, SLC67A1, SLC6A15, SLC9A9, SLCO3A1, SLFN5, SMARCA2, SMARCAL1, SND1, SNRPD3, SNUPN, SNX19, SNX24, SORCS3, SOX6, SPA17, SPACA9, SPDYE6, SRC, SRPRA, SSTR2, ST18, ST3GAL4, STARD7, STAT4, STRIP2, STT3A, STX5, STX6, SUMO1, SURF1, SYCP2L, SYNM, SYT16, SYT3, SYT9, TAB1, TACC1, TAF7, TAP2, TATDN3, TBC1D30, TBC1D8, TBCEL, TBX19, TCTN2, TECTA, TES, TEX10, TEX2, TEX26, TFAP2C, THAP10, THEM6, THNSL2, THY1, THYN1, TIMM23, TIPRL, TIRAP, TLCD5, TMEM121, TMEM129, TMEM143, TMEM167A, TMEM176B, TMEM179, TMEM183A, TMEM218, TMEM255A, TMEM71, TMEM79, TMSB15A, TMSB4Y, TMTC2, TMUB1, TNFAIP1, TNFSF9, TNIK, TOE1, TOR1B, TP53RK, TPBGL, TPRN, TRAPPC1, TRARG1, TREX1, TRIAP1, TRIM27, TRIM54, TRIM66, TRIM67, TRIM71, TRIM9, TRMT10A, TRMT1L, TRMT61A, TRMT9B, TRPT1, TSPAN11, TSPAN31, TSPYL1, TTC12, TTC39A, TTC4, TUBB4A, TUSC3, TYW2, UBAC1, UBASH3B, UBE2G1, UBE2T, UBE3C, UBL4A, UCHL3, UCN2, UGGT1, UMPS, UNC45A, UROD, USP37, UTP4, VAMP7, VANGL1, VANGL2, VASH1, VCP, VPS25, VPS26B, VPS37A, VWA5A, WASHC3, WDR13, WDR3, WDR46, WDR5, WHRN, WNT5A, XCL1, XKR8, ZBTB21, ZBTB44, ZER1, ZFP2, ZFP42, ZMYND19, ZNF107, ZNF200, ZNF202, ZNF212, ZNF253, ZNF282, ZNF322, ZNF34, ZNF350, ZNF398, ZNF419, ZNF425, ZNF44, ZNF440, ZNF441, ZNF445, ZNF454, ZNF471, ZNF486, ZNF488, ZNF501, ZNF502, ZNF551, ZNF555, ZNF558, ZNF559, ZNF562, ZNF57, ZNF594, ZNF597, ZNF615, ZNF621, ZNF626, ZNF667, ZNF69, ZNF732, ZNF737, ZNF746, ZNF763, ZNF775, ZNF777, ZNF786, ZNF823, ZNF836, ZNF844, ZNF862, ZNF879, ZNF883, ZNF90, ZNF93, ZSCAN18, ZZEF1
Column: mmc4.xlsx-user_genelist_map_to_syngo_gene-your_genelist_input
Caption: including SHANK1, SNCB, SYT3, PCDH8, PTPRT, NECTIN1, FEZ1, ROR2, APLP2, CNTN2, GDI1, and RPL10 (**Table S3**)  Table S3. SynGO annotation of day 7 DEGs, related to Figure 2

Genes (70): ABHD17C, ABHD6, ADAM10, ADGRB1, ADRA2A, AGAP3, APLP2, ARHGAP44, ATP2B2, ATP6AP1, BDNF, CACNA1A, CACNA1C, CASK, CHRNB1, CNTN2, CPEB1, CSNK2B, DAPK1, DGKZ, DOC2B, FARP1, FEZ1, GABRA3, GDI1, GRIK4, GRIN3A, HAP1, HIP1, HSPA8, IGSF9B, ITPR1, KCNAB2, KCNJ9, LRRC4B, MAP1LC3A, MDGA2, MPP2, MRPL55, NAPG, NECTIN1, NETO2, NPTN, NSMF, PACSIN2, PCBP2, PPFIA1, PPP3CA, PRKN, PTEN, PTK2B, PTPRN2, PTPRS, PTPRT, RABAC1, RHEB, RNF216, RPL10, SHANK1, SHISA6, SORCS3, SRC, STX6, SYT3, SYT9, TNIK, TRIM9, VAMP7, VCP, WNT5A
Column: mmc4.xlsx-user_genelist_map_to_syngo_gene-gene_hgnc_id; mmc4.xlsx-user_genelist_map_to_syngo_gene-gene_symbol; mmc4.xlsx-syngo_annotations_matching_user-your_genelist_input; mmc4.xlsx-syngo_annotations_matching_user-gene_hgnc_id; mmc4.xlsx-syngo_annotations_matching_user-gene_symbol
Caption: including SHANK1, SNCB, SYT3, PCDH8, PTPRT, NECTIN1, FEZ1, ROR2, APLP2, CNTN2, GDI1, and RPL10 (**Table S3**)  Table S3. SynGO annotation of day 7 DEGs, related to Figure 2

Genes (36): ABLIM1, AGO2, ARHGAP32, ATG16L1, CACNA1A, CEP170B, CUL1, CYB5D2, DAPK1, DAZAP1, DCPS, DPF2, ELK1, FGFR1OP2, G3BP1, HSPA1A, ID1, IKBKG, LMNB1, LSG1, MEPCE, MPP2, MSANTD2, NOP56, OPTN, PAXIP1, PCBP2, PTPRS, SEC23A, SHANK1, SIKE1, SRC, TNIK, UBL4A, VCP, ZSCAN18
Column: mmc5.xlsx-d7_PPI-1st_2nd_interactors-ToppCluster_PPI_Protein
Caption: some residual transcripts of CASK could be detected at the mRNA level (Tables S1, **S4**)  Table S4. Mapping of day 7 DEGs to CASK PPI network, related to Figure 2, S3

Genes (226): A4GALT, ACTC1, ADGRG4, AKR1C1, ALS2CL, AMOT, ANTXR2, ANXA2, ANXA3, APOL2, ARHGEF28, ARMCX4, ARRDC4, ASIC4, ATP1B1, ATP8B3, BCL11A, BCL6, BMP6, BTBD17, CALB2, CASK, CBLN2, CBS, CCDC160, CCDC88B, CCNB3, CCND2, CDC42EP1, CDH13, CEMIP, CHRDL1, CHRM2, CHRM4, CHSY3, CITED1, CLDN6, CLIC1, CLMP, CLU, CMBL, CNN2, CNTN4, CPNE5, CPNE8, CPT1A, CPXM1, CRACR2B, CRB2, CREB5, CX3CL1, CYGB, CYTL1, DCAF12L2, DDX25, DKK2, DRC11, DRP2, DUSP10, DYNLT3, EDA2R, EDN3, EFCAB13, EFNB1, EGFLAM, EIF2S3, ELOVL2, ENO3, ERCC6L, FABP6, FAM20A, FBXO17, FILIP1L, FLNA, FMO5, FOXD1, FRMPD3, FSTL1, GAS1, GEMIN8, GLP1R, GLS2, GPAT3, GPC3, GPM6A, GPM6B, GPRASP3, GYG2, H6PD, HCCS, HEG1, HEPH, HHIP, HIC1, HOPX, HRK, HTATSF1, ICAM5, ID3, IDS, IFITM10, IGFBP5, IL12A, IL13RA1, JADE3, JAM3, KCNH4, KCNMB2, KIAA1755, KIF14, KIF4A, KIRREL3, LHFPL6, LIMS2, LRRTM3, MAF, MAGIX, MATK, MCTP1, MED14, MFAP2, MID1, MID1IP1, MIMS2, MND1, MOSPD1, MSN, MYBL2, MYO5C, NANOS3, NDRG1, NEB, NENF, NES, NFATC1, NKD1, NOTCH2, NPB, NR2F2, NRK, NWD2, OR2L13, PABPC1L2A, PCDHA2, PCDHGA2, PCDHGB5, PCOLCE, PDK3, PEG10, PEG3, PGF, PIR, PLEKHG6, PLPP2, PLXNB3, PNCK, PNMA5, PNPLA4, POGLUT3, POSTN, PRDM8, PRDX4, PRKG1, PRSS12, PTER, PWWP3B, QPCT, RADX, RAI2, RAP2C, RASEF, RASSF3, RBM24, ROR2, RP2, RPL39, RPS4X, RTP5, S100A13, S100A4, SCG2, SCML2, SERINC2, SHOX2, SIX1, SLC25A53, SLC7A3, SLITRK4, SMO, SNX7, SORL1, SOX13, SP140L, STAT6, STK26, STOX1, STRA6, SYP, SYT2, SYTL5, TBC1D8B, TCEAL9, TCF7L2, TGFBR3, TMEM164, TMEM35A, TMEM47, TMEM64, TMSB4X, TOP2A, TP53INP1, TRIM21, TRPM2, TSPAN6, TXNIP, UAP1L1, VGF, VWA1, WDR72, WFDC1, WWC3, ZC3HAV1, ZIC3, ZNF280C, ZNF717, ZNF75D
Column: mmc9.xlsx-Becker_overlap_w_d28_DEGs-Gene_name
Caption: EFNB1, vesicle release (SYP, SYT2, SYTL5, MCTP1), and WNT signaling (TCF7L2, ROR2, NKD1, DKK2) (**Table S8**)  Table S8. Day 28 DEG overlap with DEGs from Becker et al. (2020) and PPI network, related to Figure 7, S12

Genes (69): ACTC1, AMOT, ANXA2, ASIC4, ATP1B1, BCL11A, BCL6, CCDC160, CCND2, CDC42EP1, CHRM2, CLIC1, CLMP, CNN2, CPT1A, CX3CL1, DKK2, DUSP10, EDN3, EFNB1, EIF2S3, ERCC6L, FLNA, GLS2, GPC3, HCCS, HIC1, HTATSF1, KIF14, KIF4A, LRRTM3, MAGIX, MID1, MID1IP1, MSN, MYBL2, MYO5C, NANOS3, NDRG1, NENF, NES, NFATC1, NOTCH2, NPB, NR2F2, PABPC1L2A, PRDX4, PRSS12, RAP2C, ROR2, RPL39, RPS4X, S100A4, SCML2, SIX1, SMO, SORL1, STAT6, STK26, STOX1, TBC1D8B, TCF7L2, TGFBR3, TMSB4X, TOP2A, TRIM21, TSPAN6, TXNIP, ZC3HAV1
Column: mmc9.xlsx-Becker_overlap_PPI_Network-Becker_overlap_DEG

Genes (83): ABHD17C, ABLIM1, ADAM10, ADGRB1, ADRA2A, AFG3L2, ARHGAP32, ARHGAP44, ATP2B2, BDNF, BMP5, BMP6, CACNA1A, CACNA1C, CDH18, CDH22, COL13A1, CUX2, CXCL12, DGKZ, DOK4, FABP5, FARP1, FEZ1, GABRA3, GDNF, GFRA2, GLG1, GRIK4, GRIN3A, HAP1, HIP1, HSPA8, ID1, IGSF9B, INAVA, INPP5F, INSYN2A, IRS2, ITPR1, JAM3, KCTD12, KIAA0319, KIRREL3, LRP5, LRRC4B, MDGA2, MYD88, NBL1, NECTIN1, NETO2, NPTN, NR4A3, NRK, NTM, OLFM3, OPCML, PACSIN2, PARD3, PCDH8, PLXNB2, PPP3CA, PTEN, PTPRT, RNF216, ROR2, SGK1, SHANK1, SHISA6, SIGMAR1, SIRT1, SNCAIP, SNCB, SORCS3, SRC, SYT3, THY1, TNIK, TPRN, TRIM67, VCP, WDR5, WNT5A
Column: mmc3.xlsx-day_7_GSEA_Gene_Sets-day_7_UP_GSEA_network
Caption: development (GO:0048666; p value 1.26E-05), and synaptic membrane/structure (GO:0097060; p value 1.56E-08) (Figure 2B, **Table S2**)  Table S2. ToppGene-guided GSEA analysis for up- and down-regulated DEGs at day 7, related to Figure 2, S1, S2

Genes (27): ACADS, ACTR1B, AGBL4, CPEB1, CRACR2A, EMD, G6PD, HSPA1A, HSPA1B, KIZ, KLHL12, KLHL4, MVB12A, PARP3, PHF1, PIBF1, PLA2G6, RAD23A, SAXO4, SPACA9, TMUB1, TTC12, TTC39A, VPS37A, WDR13, WHRN, ZNF322
Column: mmc3.xlsx-day_7_GSEA_Gene_Sets-day_7_DOWN_GSEA_network

Genes (79): ABHD17C, ABHD6, ABLIM1, ADAM10, ADGRB1, ADRA2A, AFG3L2, ARHGAP32, ARHGAP44, ASIC1, ATP2B2, BAALC, BDNF, CACNA1C, CALR, CCT7, CHRNB1, CLGN, CNTN2, COL13A1, CPEB1, CSNK2B, DGKZ, DNAJA2, DNAJB5, DNAJB6, ERLEC1, FABP5, FARP1, GABRA3, GLG1, GRIK4, GRIN3A, GRPEL1, HAP1, HIP1, HSPA14, HSPA1A, HSPA1B, HSPA1L, HSPA8, IGSF9B, INSYN2A, ITPR1, KCNAB2, KCNH2, KCTD12, LRRC4B, MKKS, MPP2, MYD88, NECTIN1, NETO2, NPTN, NSMF, PCBP2, PCDH8, PPP3CA, PRKN, PTEN, PTK2B, PTPRS, PTPRT, RHEB, RNF216, SHANK1, SHISA6, SHQ1, SIGMAR1, SORCS3, SRC, SYT9, TMUB1, TNIK, TOR1B, UGGT1, VAMP7, WHRN, WNT5A
Column: mmc3.xlsx-day_7_GSEA_Gene_Sets-day_7_ALL_GSEA_network

Genes (1201): A4GALT, ABAT, ABCA5, ABCA7, ABCB7, ABCD1, ABCF2-H2BK1, ABHD17A, ACAD8, ACER3, ACHE, ACOT9, ACSS2, ACTC1, ADAMTS18, ADAP1, ADCY1, ADGRG2, ADGRG4, ADGRL2, ADORA1, AFF2, AGBL4, AGFG1, AGPAT4, AGRN, AIFM1, AK5, AKIP1, AKR1C1, AKR1C2, ALDOC, ALG10B, ALG13, ALKAL2, ALS2CL, AMER1, AMOT, AMOTL2, AMPD3, ANAPC16, ANKRD35, ANO6, ANOS1, ANP32A, ANTXR2, ANXA2, ANXA3, AP1G1, AP1S2, AP3D1, AP5S1, AP5Z1, APBB3, APEX2, APOL2, APOL6, APOO, APOOL, ARAF, ARG2, ARHGAP10, ARHGAP23, ARHGAP28, ARHGAP4, ARHGDIG, ARHGEF10L, ARHGEF12, ARHGEF2, ARHGEF25, ARHGEF28, ARHGEF6, ARHGEF9, ARID4A, ARID5A, ARID5B, ARMCX2, ARMCX3, ARMCX4, ARMCX5, ARMCX6, ARPIN-AP3S2, ARRDC4, ASB2, ASGR1, ASIC4, ATF7, ATG4A, ATP11C, ATP1B1, ATP2B3, ATP2B4, ATP6AP1, ATP6AP2, ATP7A, ATP8B3, ATP9B, ATRNL1, ATRX, ATXN7L1, ATXN7L2, AUTS2, AZU1, B3GAT1, B4GALT2, BAIAP2L2, BCKDHA, BCL11A, BCL11B, BCL6, BCO2, BCOR, BEND7, BEX1, BEX3, BEX4, BEX5, BHLHE41, BLOC1S6, BMERB1, BMP6, BMP8A, BOK, BRCC3, BRD9, BRMS1L, BTBD17, C1GALT1C1, C1QL3, C1QTNF4, CA10, CA11, CA5B, CACHD1, CACNA2D3, CADM1, CADM2, CALB1, CALB2, CALHM5, CAMK1G, CAMKV, CAMTA2, CASK, CASP3, CATSPERZ, CBLN2, CBR1, CBS, CCDC12, CCDC120, CCDC160, CCDC22, CCDC28B, CCDC3, CCDC85A, CCDC88B, CCNB3, CCND2, CCNQ, CCR10, CD164, CD99, CD99L2, CDC42EP1, CDH11, CDH13, CDH4, CDHR3, CDK16, CDKL5, CDKN1B, CDR2, CEMIP, CEND1, CENPVL1, CENPVL2, CFAP221, CFC1, CHAC1, CHAT, CHD1L, CHD5, CHGA, CHIC1, CHL1, CHM, CHMP2A, CHRDL1, CHRM2, CHRM3, CHRM4, CHRNA4, CHST1, CHST2, CHST8, CHSY3, CHURC1-FNTB, CIRBP, CITED1, CITED2, CKB, CLCN5, CLDN6, CLIC1, CLMP, CLSTN2, CLU, CMBL, CMC4, CMIP, CNKSR2, CNN2, CNTN4, COL22A1, COL2A1, CORO1A, COX7A1, COX7B, COXFA4L2, CPEB1, CPLX1, CPNE2, CPNE5, CPNE8, CPT1A, CPXM1, CRACR2B, CRB2, CREB5, CSAG3, CSDC2, CSKMT, CSTF2, CTNNA2, CTPS2, CX3CL1, CYB5D2, CYBA, CYGB, CYTL1, DACH2, DACT1, DAGLB, DBNDD2, DCAF12L2, DCX, DDAH2, DDC, DDIT4, DDX19B, DDX25, DENND11, DGKK, DHFR, DHRS3, DHRS4L2, DIAPH2, DICER1, DIXDC1, DKC1, DKK2, DLG3, DMAC2, DMXL1, DNAH10, DNAJC3, DNASE1L1, DNMT3A, DOCK11, DOCK4, DOCK9, DPF2, DPF3, DRAXIN, DRC11, DRP2, DSCAM, DTD2, DTNA, DTNBP1, DUSP10, DUSP6, DYNLT3, EBF1, EBP, ECHDC3, ECI1, EDA, EDA2R, EDN3, EEF1A2, EEF1D, EFCAB13, EFL1, EFNA1, EFNB1, EGFL6, EGFLAM, EGR1, EHHADH, EIF1AX, EIF2AK2, EIF2AK4, EIF2S3, EIF3C, EIF4E2, ELK1, ELMOD1, ELOVL2, ELOVL4, EMD, ENO3, ENTR1, ENTREP1, EOLA1, EOLA2, EPHA4, EPHA8, EPS8L1, ERCC6L, ERICH3, ERMP1, ESRRB, ESRRG, EXOC6, EYA1, EZR, F2R, F8, FABP3, FABP6, FABP7, FADS1, FAH, FAM120C, FAM133A, FAM156A, FAM156B, FAM199X, FAM20A, FAM241A, FAM3A, FAM50A, FAM78B, FAT1, FAT3, FBN3, FBXO17, FBXO2, FBXO21, FCHSD1, FEZ1, FGD1, FGD3, FGF10, FGF13, FIGN, FILIP1, FILIP1L, FLNA, FMO5, FMR1, FOCAD, FOXD1, FOXP4, FOXRED1, FRK, FRMD4B, FRMPD3, FRMPD4, FRY, FSIP2, FSTL1, FSTL3, FSTL4, FTSJ1, FUNDC1, FUNDC2, FYRD1, G6PD, GABRA3, GABRA5, GAS1, GAS7, GBP2, GCK, GCLM, GDI1, GEMIN8, GFY, GK, GLB1L3, GLP1R, GLRA2, GLRA3, GLRX2, GLS2, GNG3, GNGT1, GNL3L, GPAT2, GPAT3, GPC3, GPI, GPKOW, GPM6A, GPM6B, GPR149, GPR173, GPRASP1, GPRASP3, GPRIN3, GPX1, GPX3, GREM2, GRIA2, GRIA3, GRIP1, GRIPAP1, GRM8, GRWD1, GSTM2, GTF3A, GTPBP2, GYG2, H3-3B, H6PD, HCCS, HDAC6, HDAC8, HEG1, HELZ2, HEPH, HES4, HES6, HHIP, HIC1, HMGB3, HNRNPH2, HOPX, HOXB3, HOXB4, HOXB6, HOXC4, HPCAL4, HPRT1, HPS1, HRH3, HRK, HS3ST2, HS6ST2, HSFX1, HSP90B1, HTATSF1, HTD2, HTR3A, HTR7, HUWE1, ICA1, ICAM5, ID2, ID3, IDH3G, IDS, IER2, IER3IP1, IFITM10, IGBP1, IGDCC4, IGFBP5, IGSF1, IGSF9, IGSF9B, IKBKG, IKZF2, IL11, IL12A, IL13RA1, IL17D, IL31RA, INCENP, INPP5J, INSIG1, INTS6L, IQCB1, IQSEC2, IRAK1, IRF3, IRX1, IRX2, IRX3, ISYNA1, JADE3, JAM2, JAM3, KANTR, KCNA1, KCND1, KCNH4, KCNH8, KCNIP4, KCNMB2, KCNN3, KCNS1, KCTD16, KDM5C, KIAA0319, KIAA1328, KIAA1755, KIF14, KIF26B, KIF27, KIF2A, KIF4A, KIRREL3, KLF10, KLF8, KLHL13, KLHL15, KLHL4, KLHL5, KMO, KNOP1, KRABD4, KREMEN2, KRTAP5-2, L1CAM, L3MBTL3, LAMP2, LANCL3, LAS1L, LASP1NB, LAYN, LDHA, LEFTY2, LGALS14, LGI2, LGI4, LGR4, LHFPL6, LHX4, LIFR, LIMD1, LIMD2, LIMS2, LINGO2, LINGO3, LIX1, LMBR1, LMO3, LMX1A, LOC102724023, LOC102724594, LPCAT1, LPL, LRBA, LRCH2, LRRC24, LRRC26, LRRC55, LRRC75B, LRRC8C, LRRTM2, LRRTM3, LUC7L, LYPD6, MAF, MAGEA2B, MAGED1, MAGED2, MAGED4, MAGED4B, MAGEL2, MAGIX, MANBA, MAP2K1, MAP3K13, MAP4K4, MAP7D2, MATK, MAVS, MBTPS2, MCAM, MCTP1, MCTS1, MDGA1, ME1, MECP2, MED14, MEF2C, MEI4, MEST, MFAP2, MGAT5, MID1, MID1IP1, MID2, MIMS2, MLLT3, MMRN2, MND1, MORC4, MORF4L2, MOSPD1, MOSPD2, MPP1, MPST, MRPL16, MRPL28, MRPS18A, MRPS6, MRPS9, MSN, MT-ND2, MTHFD2L, MTMR1, MTMR10, MTMR8, MVD, MXRA8, MYBL2, MYCBP2, MYL6, MYO1C, MYO5C, MZT2A, N4BP3, NAA10, NAB2, NACC2, NADK2, NANOS3, NAXD, NBDY, NBPF14, NCBP3, NDRG1, NDUFA1, NEB, NECAB1, NEDD4, NELL2, NENF, NES, NEUROD4, NEXMIF, NFATC1, NFIB, NFIC, NGFR, NHERF2, NHP2, NHS, NHSL2, NIPAL2, NIPAL3, NIPSNAP3A, NIPSNAP3B, NKAIN4, NKAP, NKD1, NLGN3, NLGN4X, NMNAT3, NNAT, NOM1, NOMO1, NONO, NOP53, NOS1, NOTCH2, NOVA1, NPB, NPY1R, NR2F2, NREP, NRIP3, NRK, NSDHL, NT5DC2, NTM, NTNG2, NTRK3, NUDT10, NUDT11, NUDT14, NWD2, NXPH1, OCRL, OFD1, OGDHL, OGT, OPCML, OPHN1, OPN3, OR2L13, OR4F17, OTUD5, P4HTM, PABIR2, PABPC1L2A, PABPC5, PAK3, PALD1, PALM, PALM2AKAP2, PAPPA, PARM1, PAXIP1, PCDH19, PCDH9, PCDHA10, PCDHA2, PCDHA4, PCDHB15, PCDHGA1, PCDHGA11, PCDHGA2, PCDHGB4, PCDHGB5, PCDHGB6, PCGF5, PCM1, PCOLCE, PCSK1N, PCYT1B, PDCD4, PDE4A, PDE4C, PDHA1, PDIA4, PDK3, PDZD4, PEAK1, PEG10, PEG3, PELO, PEX19, PGF, PGK1, PGM1, PGRMC1, PHACTR3, PHF21B, PHF6, PHKA1, PHLPP1, PHOX2A, PIANP, PIGN, PIGQ, PIGX, PIK3R1, PIM2, PINLYP, PIR, PIRT, PITPNM1, PITPNM3, PIWIL2, PJA1, PKIB, PLA2G4A, PLAGL1, PLCB2, PLEKHG6, PLPP2, PLXNA3, PLXNB3, PLXNC1, PMF1-BGLAP, PNCK, PNMA3, PNMA5, PNPLA4, POGLUT3, PORCN, POSTN, POU4F1, POU6F2, PPFIA3, PPFIBP1, PPL, PPP1R3E, PPP1R3F, PRDM8, PRDX4, PRKAR1B, PRKG1, PRLHR, PRPH, PRRG3, PRRT2, PRSS12, PSD3, PSMD10, PSPC1, PTCHD1, PTER, PTGFR, PTGS2, PTP4A1, PTPRR, PTPRT, PTPRZ1, PUM2, PUSL1, PWWP3B, PWWP4, QPCT, R3HDM1, RAB11FIP4, RAB30, RAB33A, RAB39B, RAB3A, RAB3B, RAB40A, RAB9B, RADX, RAI14, RAI2, RALGAPA2, RAP2C, RARB, RASEF, RASGEF1B, RASGRF1, RASL10A, RASSF3, RASSF4, RBBP7, RBM24, RBM3, RBM4, RBM41, RBMS1, RBMX2, RBP4, RCOR2, RDH13, RELL2, RELN, REPS2, RESF1, REX1BD, RFX1, RGMA, RGS2, RGS6, RHEB, RHOC, RHOF, RHPN2, RILPL1, RIMBP2, RING1, RIT1, RNASEH2C, RNASEL, RNF122, RNF128, RNF145, RNF152, RNF212, RNF44, RNF6, ROR2, RP2, RPL10, RPL36A, RPL39, RPS24, RPS4X, RPS6KA3, RPS6KA5, RPS6KA6, RPSA2, RPUSD4, RRAGB, RTL5, RTL8A, RTL9, RTP5, RUVBL2, RWDD2B, RXRG, RYR1, S100A13, S100A4, SAFB2, SAMD11, SAMD4A, SAP30L, SATL1, SCAF11, SCARA3, SCD, SCG2, SCML1, SCML2, SCN3B, SCUBE3, SDCBP, SDK2, SDSL, SEC14L2, SEMA3A, SEMA6A, SEPTIN6, SERINC2, SERINC5, SGPP2, SH2D3C, SH3BGRL, SH3D19, SH3KBP1, SHBG, SHC3, SHMT2, SHOX2, SHROOM2, SIGIRR, SIRT3, SIX1, SIX4, SLC10A3, SLC16A2, SLC17A7, SLC18A3, SLC1A6, SLC25A12, SLC25A14, SLC25A40, SLC25A43, SLC25A5, SLC25A53, SLC25A6, SLC26A8, SLC33A2, SLC35A2, SLC35F5, SLC44A5, SLC5A12, SLC5A3, SLC5A7, SLC6A7, SLC6A8, SLC7A14, SLC7A3, SLC7A4, SLC9A6, SLC9A7, SLCO1A2, SLITRK3, SLITRK4, SMARCA1, SMARCD1, SMIM10, SMIM10L2A, SMIM10L2B, SMIM29, SMKR1, SMN2, SMO, SMS, SNX1, SNX12, SNX22, SNX7, SORBS1, SORL1, SOWAHC, SOX13, SP140L, SPATA13, SPATA2L, SPHK2, SPIN2B, SPIN3, SPOCK1, SPOCK2, SPON1, SPRED2, SPRED3, SPRY3, SPRY4, SRA1, SREBF1, SRL, SSTR2, ST3GAL1, ST3GAL6, ST6GALNAC5, ST8SIA1, STAG2, STAT3, STAT6, STEEP1, STK26, STK32A, STMN4, STOX1, STRA6, SUSD2, SYAP1, SYDE2, SYN1, SYNGR3, SYNPO2, SYP, SYT17, SYT2, SYT6, SYT9, SYTL5, TAB3, TACR1, TAF9B, TAFAZZIN, TBC1D1, TBC1D25, TBC1D3L, TBC1D8B, TCEAL1, TCEAL3, TCEAL4, TCEAL5, TCEAL8, TCEAL9, TCEANC, TCERG1L, TCF7L2, TCP10L, TENM1, TES, TFE3, TGFBR3, THOC2, THOC5, THSD7B, THYN1, TIGD7, TIMM17B, TLE2, TLL1, TLX1, TMEM121, TMEM125, TMEM132B, TMEM150C, TMEM164, TMEM185A, TMEM187, TMEM200C, TMEM240, TMEM255A, TMEM275, TMEM35A, TMEM47, TMEM50B, TMEM54, TMEM64, TMEM98, TMLHE, TMOD1, TMSB15A, TMSB15B, TMSB4X, TNNT1, TOMM34, TOP2A, TOR1B, TOX2, TP53BP1, TP53INP1, TPP2, TPST2, TPX2, TRAM2, TRAPPC2, TRIM16, TRIM21, TRIM27, TRIM41, TRIOBP, TRMT2B, TRO, TRPM2, TRPS1, TRPV2, TSC22D3, TSGA10IP, TSHZ1, TSPAN32, TSPAN33, TSPAN6, TSPAN7, TSPYL2, TSR2, TSTD1, TTC9B, TTN, TXLNG, TXNDC11, TXNIP, UAP1L1, UBA1, UBE2A, UBE2Q2, UBE2T, UBL4A, UBR4, UBXN1, UNC5C, UNKL, UPF3B, UPRT, USP11, USP46, USP49, USP54, USP9X, UTP14A, UXT, VAMP7, VANGL1, VASP, VCF2, VGF, VKORC1, VPS26B, VSIG4, VSX2, VWA1, VWA5A, VWDE, WBP1L, WDR13, WDR27, WDR44, WDR45, WDR72, WDR86, WDTC1, WFDC1, WFS1, WNK3, WRNIP1, WWC3, WWP1, XCL1, XDH, XIAP, XK, YBX2, YIPF6, YPEL4, ZBTB33, ZC3H12B, ZC3HAV1, ZC4H2, ZCCHC12, ZCCHC18, ZCCHC2, ZDHHC15, ZDHHC9, ZFHX2, ZFP69, ZFP82, ZFTA, ZHX2, ZIC3, ZMAT1, ZMPSTE24, ZMYM3, ZNF202, ZNF224, ZNF280C, ZNF300, ZNF350, ZNF385D, ZNF41, ZNF441, ZNF467, ZNF496, ZNF540, ZNF648, ZNF668, ZNF674, ZNF681, ZNF711, ZNF717, ZNF75D, ZNF765, ZNF835, ZNF839, ZNF843, ZNRF2, ZZEF1
Column: mmc8.xlsx-user_genelist_map_to_syngo_gene-your_genelist_input
Caption: many assigned to both presynaptic and postsynaptic functions (Koopmans et al., 2019) (Figure 7B, **Table S7**)  Table S7. SynGO annotation of day 28 DEGs, related to Figure 7

Genes (142): ABHD17A, ACHE, ACTC1, ADCY1, ADGRL2, ADORA1, AGRN, ALDOC, ANO6, AP1G1, AP1S2, AP3D1, ARHGEF2, ARHGEF9, ATP2B3, ATP2B4, ATP6AP1, ATP6AP2, BCL11A, BLOC1S6, C1QL3, CADM1, CALB1, CALB2, CAMKV, CASK, CBLN2, CDH11, CDH13, CDKL5, CHRM2, CHRM3, CHRM4, CHRNA4, CLSTN2, CLU, CNKSR2, CORO1A, CPEB1, CPLX1, CTNNA2, DACT1, DICER1, DLG3, DRP2, DTNBP1, EEF1A2, EEF1D, EFNB1, EIF1AX, EIF2S3, EPHA4, EZR, FBXO2, FEZ1, FILIP1, FLNA, FMR1, FRMPD4, GABRA3, GABRA5, GDI1, GLRA2, GLRA3, GPM6A, GRIA2, GRIA3, GRIP1, GRIPAP1, GRM8, HNRNPH2, HTR3A, HTR7, ICAM5, IGSF9B, IQSEC2, KCNA1, L1CAM, LRRTM2, LRRTM3, MAP2K1, MDGA1, MECP2, NEDD4, NGFR, NLGN3, NLGN4X, NOS1, NPY1R, NTNG2, NTRK3, OGT, OPHN1, PAK3, PDE4A, PLCB2, PLXNC1, PORCN, PPFIA3, PRKAR1B, PRRT2, PTPRT, PTPRZ1, PUM2, RAB3A, RAB3B, RHEB, RIMBP2, ROR2, RPL10, RPL36A, RPS24, RPS4X, RPS6KA5, RPS6KA6, SCG2, SDCBP, SEMA3A, SEPTIN6, SLC17A7, SLC18A3, SLC1A6, SLC6A7, SLC6A8, SLC9A6, SLITRK3, SLITRK4, SNX1, STAT3, SYDE2, SYN1, SYNGR3, SYP, SYT2, SYT6, SYT9, TENM1, TSPAN7, USP46, VAMP7, VGF, WFS1
Column: mmc8.xlsx-user_genelist_map_to_syngo_gene-gene_hgnc_id; mmc8.xlsx-user_genelist_map_to_syngo_gene-gene_symbol; mmc8.xlsx-syngo_annots_matching_userinput-your_genelist_input; mmc8.xlsx-syngo_annots_matching_userinput-gene_hgnc_id; mmc8.xlsx-syngo_annots_matching_userinput-gene_symbol
Caption: many assigned to both presynaptic and postsynaptic functions (Koopmans et al., 2019) (Figure 7B, **Table S7**)  Table S7. SynGO annotation of day 28 DEGs, related to Figure 7

Paper: PMC9574418 (part 4 of 4)
